Paper: PMC9586367
Source: Rummagene, which extracts columns of genes from supplementary tables. Genes are given as human symbols even where the study used another organism, and not in the table's order.

Column: pone.0275934.s011.xlsx-S5_Table-Unnamed_2
Caption: **S5 Table**  Summary statistics for curated eQTLs.eQTL–gene pairs for rs9274619:A was curated from GTEx data and genome significant hits were obtained (p-value = 5x10-8) from 5 different tissues. Each associated gene is tabulated and ordered based on GTEx p-value. eQTL–Expression Quantitative Trait Locus.(XLSX)  Click here for additional data file
Genes (7): HLA-DQA2 HLA-DOB HLA-DQA1 HLA-DQB2 HLA-DQB1 HLA-DRB1 TAP2

Column: pone.0275934.s010.xlsx-S4_Table-Unnamed_1
Caption: **S4 Table**  Gene prioritization scores.PoPS enrichment scores for the top100 genes from T2D and nonT2D GWAS summary statistics. The Genes are ordered based on PoPS scores within each strata. T2D –Type 2 Diabetes.(XLSX)  Click here for additional data file
Genes (99): APOA5 HLA-DMA LSR PROS1 GSN PTK2B FABP1 LDLR NR1H3 SOX7 SGK1 SRC SERPING1 HDAC5 HPSE MITF SDC3 PAX6 HLA-DQB1 PDZRN3 APOM HDC PTPN6 LRP1 HDAC4 RXRA APOE BCL11B APOC3 PRKACA EFHD1 SRGN SUMO1 TOMM40 LRPAP1 KITLG BMP2 HPN C2 PCNA CDC42EP1 CES1 NRP1 LPL PCDH1 HDAC9 ANGPTL4 FOXC1 MYO1F SOCS3 PLTP AHR ELL2 FYN CDHR2 SLC11A1 FGFBP3 CD74 PDGFB CDKN1C ABCG5 CCND1 UBC CDC42EP4 ZFP36L2 GRIN1 H2AX C3 PCYOX1 APOH SLC6A19 ITIH5 CTSG MSR1 GALNT6 CYTH3 HLA-DRB1 ALDH1A3 RPA1 HLA-DQA1 EZR RELA LGALS3 NFE2L2 ESR1 APOA2 CD8A APOB RYBP IKZF1 LIG1 LSP1 TOMM40L IGF1 BMP5 APOC1 HRH2 APOA1 XRCC6

Column: pone.0275934.s010.xlsx-S4_Table-Unnamed_3; pone.0275934.s010.xlsx-S4_Table-Unnamed_4
Genes (100): APOM SCARB1 VEGFA APOA2 DDIT4 MLXIPL APOC3 NR1H3 GSK3B PSAP APOE NR1H2 SHC1 PPARD NCOA3 AKT1 NCOR1 MED1 TCF7L2 PPARG LPIN1 LIPC NCOR2 GHR LDLR ABCA1 AGT DAB2 AKT2 PTK2 MAPK3 BAX RB1 JUN NRP1 PDGFB LPL ACTB SRC GRB2 CTNNB1 SMARCA4 PRKCA THRA HNF4A ESR1 C1QA APOA1 MTTP PLCG1 RAF1 LCAT GSK3A NFKB1 ABCG1 EHD1 ZBTB20 APOC1 APOA5 RXRA AURKB LRP1 PRKCE RARA CREBBP SREBF1 EGR1 CD74 LDLRAP1 HSPG2 NCOA6 IGF1R RELA IRS1 INSR PTEN HDAC1 EGFR PPARA BCL2 CD36 HIF1A MAPK1 EP300 CDK1 IGF1 MEF2C CHD4 DNMT3A APOB UBC INS HSPA4 STAT3 HSPA1A PNPLA2 PTPN6 HDAC7 TP53 KMT2A

Column: pone.0275934.s012.xlsx-S6_Table-Unnamed_6
Caption: **S6 Table**  Summary statistics for curated mQTLs.mQTL–CpG pairs for rs9274619:A and the corresponding genes that regulate the CpG regions was curated from GoDMC database where the genome significant hits were obtained (p-value = 5x10-8) from the cis-associations. The data is ordered based on p-value and the corresponding CpG island regions were curated from Illumina HumanMethylation450 BeadChip resource. mQTL–Methylation Quantitative Trait Locus.(XLSX)  Click here for additional data file
Genes (22): HLA-DQA2 HLA-DQA1 HLA-DQB1 TAP2 TNXB EHMT2 HLA-DRB1 HLA-DRB5 HLA-DQB2 CLIC1 TSBP1 TAPBP PBX2 BTNL2 SKIC2 HLA-DPB1 SLC44A4 LY6G5C NOTCH4 HLA-DRA HLA-DOA HLA-DOB
